Paper: PMC9239082
Source: Rummagene, which extracts columns of genes from supplementary tables. Genes are given as human symbols even where the study used another organism, and not in the table's order.

Column: mbio.00854-22-s0003.xlsx-Sheet1-Unnamed_2
Genes (386): A2ML1, ACACA, ACACB, ACTA1, ACTB, ACTN1, ACTN4, ACTR1A, ADAR, ADH1A, AHNAK, AHSA1, AIMP1, AIMP2, ALB, ALDOA, ANXA1, ANXA2, ANXA5, ARG1, AZGP1, BLMH, CACYBP, CAD, CALML5, CAP1, CAPN1, CASP14, CAT, CBR1, CCAR2, CCT2, CCT3, CCT4, CCT5, CCT6A, CCT7, CCT8, CDSN, CFL1, CLTC, CNP, COPA, COPB2, CSDE1, CSE1L, CSN1S1, CSTA, CT45A3, CTSD, CUL5, DARS1, DCTN2, DDB1, DDX17, DDX20, DDX3X, DDX6, DHX30, DHX58, DHX9, DICER1, DNAJA1, DNAJA2, DSC1, DSC3, DSG1, DSP, DYNC1H1, DYNLL1, EDC4, EEF1A1, EEF1G, EEF2, EIF2AK2, EIF3A, EIF3C, EIF4A1, EIF5A, ELAVL1, ELAVL2, ELOB, ELOC, ENO1, EPPK1, EPRS1, EZR, FABP5, FAM120A, FASN, FAU, FLG, FLG2, FLNA, FLNB, FUS, GAPDH, GCN1, GDI2, GGCT, GSDMA, GSN, GSTP1, GTF2I, H1-10, H1-4, H1-5, H2AC12, H2BC17, H2BC18, H4C1, HAL, HELZ2, HINT1, HNRNPA0, HNRNPA1, HNRNPA2B1, HNRNPAB, HNRNPC, HNRNPD, HNRNPDL, HNRNPF, HNRNPH1, HNRNPK, HNRNPL, HNRNPM, HNRNPR, HNRNPU, HNRNPUL1, HRNR, HSP90AA1, HSP90AB1, HSPA1A, HSPA2, HSPA5, HSPA8, HSPB1, IARS1, IFI16, IFIT1, IFIT3, IFIT5, IGF2BP1, IGF2BP2, IGF2BP3, ILF2, ILF3, IMPDH2, INPP5F, JUP, KARS1, KLK7, KPRP, KRT1, KRT10, KRT13, KRT14, KRT15, KRT16, KRT17, KRT19, KRT2, KRT23, KRT27, KRT3, KRT4, KRT5, KRT6A, KRT6B, KRT6C, KRT71, KRT72, KRT75, KRT77, KRT78, KRT79, KRT80, KRT84, KRT9, LARP1, LARS1, LDHA, LDHB, LGALS1, LGALS7, LMNA, LSM14A, LTF, LYZ, MAGEA4, MAP7D1, MCCC1, MCCC2, MOV10, MSI2, MSN, MTHFD1, MVP, MYH10, MYH14, MYH9, NCCRP1, NME2, NONO, NPM1, NUCLEOLIN, PA2G4, PABPC1, PABPC4, PC, PCBP1, PCBP2, PCCA, PCCB, PCMT1, PCMTD1, PCMTD2, PFN1, PGAM1, PGK1, PIGR, PIP, PKM, PKP1, PLEC, PLIN3, POF1B, PPIA, PRDX1, PRDX2, PRDX6, PRKDC, PRKRA, PRMT1, PRRC2C, PSMA1, PSMA2, PSMA6, PSMA7, PSMB5, PTBP1, PYGB, RAB14, RAB1A, RAB1B, RACK1, RARS1, RAVER1, RBMS1, RBMS2, RBMS3, RIGI, RNASE7, RPL10, RPL10A, RPL11, RPL12, RPL13, RPL13A, RPL14, RPL15, RPL17, RPL18, RPL18A, RPL19, RPL21, RPL22, RPL23, RPL23A, RPL24, RPL26, RPL26L1, RPL27, RPL27A, RPL28, RPL29, RPL3, RPL30, RPL31, RPL34, RPL35, RPL35A, RPL36A, RPL36AL, RPL38, RPL4, RPL5, RPL6, RPL7, RPL7A, RPL8, RPL9, RPLP0, RPLP2, RPS10, RPS11, RPS12, RPS13, RPS14, RPS15, RPS15A, RPS16, RPS17, RPS18, RPS19, RPS20, RPS23, RPS24, RPS25, RPS26, RPS27, RPS27A, RPS3, RPS3A, RPS4X, RPS5, RPS6, RPS7, RPS8, RPS9, RPSA, RUVBL2, S100A7, S100A8, S100A9, SART3, SBSN, SCML2, SEC16A, SERBP1, SERPINA1, SERPINB12, SERPINB3, SERPINB4, SFN, SFPQ, SLPI, SPATS2L, SPTAN1, SPTBN1, SSB, STAU1, STAU2, STRAP, SUPT16H, SYNCRIP, TAGLN2, TARBP2, TCP1, TGM1, TGM2, TGM3, TKT, TLN1, TPI1, TUBA1B, TUBA1C, TUBA4A, TUBB, TUBB2A, TUBB3, TUBB4A, TUBB4B, TUBB6, TUT1, TXN, UBA1, UBA52, UBAP2L, UBR4, VCL, VCP, VIM, XPO1, YBX1, YBX3, YWHAB, YWHAE, YWHAG, YWHAH, YWHAQ, YWHAZ, ZC3HAV1, ZNF346, ZNF385A, ZNFX1

Column: mbio.00854-22-s0002.xlsx-Sheet1-Unnamed_3
Genes (143): ACACA, ACACB, ACLY, ACTG1, ACTN4, ADAR, ADH1A, AHNAK, ALB, ALDOA, ANXA1, ANXA2, CAD, CAP1, CCT2, CCT3, CCT4, CCT5, CCT6A, CCT7, CCT8, CLTC, COPA, COPB1, COPB2, CSE1L, DCTN1, DDX3X, DHX30, DHX9, DICER1, DSG1, DSP, DYNC1H1, EEF1A1, EEF1G, EEF2, EIF2AK2, EIF3A, EIF3C, EIF4A1, ELAVL1, ENO1, EPRS1, FAM120A, FASN, FLNA, FLNB, GAPDH, GCN1, GTF2I, HNRNPK, HNRNPM, HNRNPUL1, HRNR, HSP90AA1, HSP90AB1, HSPA1A, HSPA8, HUWE1, IARS1, IFIT5, IGF2BP1, IGF2BP2, IGF2BP3, ILF2, ILF3, IMPDH2, IPO5, JUP, KARS1, KRT1, KRT10, KRT13, KRT14, KRT16, KRT17, KRT2, KRT4, KRT5, KRT6A, KRT6B, KRT77, KRT80, KRT9, LARS1, LMNA, MAP4, MYH10, MYH9, NONO, NUCLEOLIN, PA2G4, PABPC1, PC, PCBP1, PCBP2, PGK1, PHGDH, PKM, PLEC, PPIA, PRDX1, PRKDC, PRKRA, PTBP1, PYGB, RARS1, RPL17, RPL23, RPL26, RPL4, RPL5, RPL7A, RPS11, RPS3, RPS3A, RPS4X, RPS7, SFPQ, SPTAN1, SPTBN1, STAU1, STAU2, TCP1, TKT, TLN1, TPI1, TUBA1A, TUBA1B, TUBA1C, TUBB, TUBB2A, TUBB3, TUBB4A, TUBB4B, TUBB6, UBA1, UBR4, VARS1, VCP, VIM, YBX1
